Paper: PMC4073505
Source: Rummagene, which extracts columns of genes from supplementary tables. Genes are given as human symbols even where the study used another organism, and not in the table's order.

Column: 12864_2014_6165_MOESM2_ESM.docx-0-Gene_symbol
Caption: that are computationally predicted to be targets of the three most highly expressed miRNAs, miR-18**2**  Additional file 2: Table S2: Predicted targets categorized by gene ontology (GO) of biological-based processes. (DOCX 63 KB)
Genes (16): ATF2, BDNF, CHD7, EDNRB, FBXO11, GABRB3, GRID1, KCNQ4, PSAP, RB1, RDX, RERE, SLC12A2, SLC19A2, SOX2, TNFRSF11B

Column: 12864_2014_6165_MOESM4_ESM.xls-Sheet1-Unnamed_1
Caption: Out of the hearing associated genes, ten had pri-miRNAs in their introns (Additional file **4**)  Additional file 4: Table S4: Expression of pri-miRNAs found inside introns of “impaired hearing” and “deafness” genes, as defined in MGI. (XLS 27 KB)
Genes (10): ACTG1, CSF1R, CTNNB1, GRID1, LARGE1, RB1, SCARB2, TECTB, TRIOBP, UBE3B

Column: 12864_2014_6165_MOESM5_ESM.xlsx-Sheet1-Table_S5_Predicted_targets_for_miR-6715-3p_and_miR_-6715-5p
Caption: In order to determine what pathway might be impacted by miR-671**5**  Additional file 5: Table S5: Predicted targets for miR-6715-3p and miR-6715-5p. Source: TargetScanHuman Custom Release 5.2: June 2011. (XLSX 15 KB)
Genes (200): ABCF2, ACSL3, ACVR2B, ADCY1, AGBL5, AGFG2, AHR, AIFM2, ALMS1, ANKRD52, ARHGAP12, ARHGEF3, ASH1L, ASIC2, ATF7, ATOSB, ATP11B, BCL6, BCL7A, BFSP1, BMI1, BMPR2, BNC2, BTBD7, C1orf94, CA5B, CADM3, CALML4, CALN1, CAMK2G, CASD1, CATSPERT, CC2D1B, CCNJL, CDC25B, CDK13, CHID1, CLCN5, CLDN4, CNBP, CPEB2, CREB3L2, CREBBP, CREBZF, CTNNBIP1, CYP26B1, DAZAP2, DCUN1D1, DDX19A, DDX19B, DGCR2, DHCR24, DLG1, DNM3, DPYSL5, ECE1, EDA, EFNA3, EIF4ENIF1, ELMOD1, ENPP1, ESRRA, EXOC5, FAM222B, FGF1, FHL1, GAB1, GATAD2B, GDF11, GDI1, GGT7, GMEB1, GRIN2D, GRK3, GSE1, HAPSTR1, HDAC3, HMG20A, HNRNPAB, HOMEZ, IPPK, JARID2, KCNE1, KIF1C, KIT, KLF3, KLRG1, KPNA3, KSR1, LAMP5, LIMK2, LRRC8A, LRRFIP2, LYPLA2, MAP2K3, MAPT, MARCHF3, MBNL1, MECP2, MEF2D, MFAP1, MINDY1, MKLN1, MOB3B, MPHOSPH8, MTMR12, MTSS2, MYH10, MYO1D, N4BP2L1, NEUROD2, NFASC, NKD1, NR3C2, NUP153, OGT, OR2S2, PCDH7, PCTP, PDGFRA, PDIK1L, PFKFB3, PHF14, PIK3AP1, PIP4K2B, PIP4P1, PLAGL2, POM121, POM121C, PPARA, PPP1R8, PPP4R3B, PPT2, PRDM16, RAB11FIP4, RAB6B, RBM12B, RERE, RFC5, RNF182, RPP14, RXRA, SCAMP1, SCN8A, SEMA4F, SEMA4G, SHANK3, SHC1, SLC12A4, SLC16A2, SLC19A3, SLC24A4, SLC6A17, SMAD4, SMIM21, SOCS5, SPARC, SPOCK1, SPRY3, SRGAP3, SRSF1, SSH2, SSX2IP, ST8SIA4, STIM1, STK38L, STK4, SVIL, SYNGR2, SZRD1, TCFL5, TGIF2, THRB, THSD7B, TLK2, TMBIM6, TMEM183A, TMX1, TNKS, TNPO1, TNRC6B, TRIM9, TTBK1, TTLL4, TTYH3, UBA1, UBE2G1, UBFD1, VEZT, VGLL4, WASF2, WDR26, WDR5B, WNT4, XKRX, XYLT1, ZFX, ZNF207, ZNF395, ZNF800

Column: 12864_2014_6165_MOESM5_ESM.xlsx-Sheet1-Unnamed_1
Genes (205): ADAM11, AGAP2, AKAP11, AKNA, ALS2CL, ANKRD52, ANTXR2, ARHGAP18, ARHGAP21, ARHGDIA, ARHGEF9, ARID1A, ARMCX6, ATP1B2, AXL, B3GNT2, BAHD1, BCL2L1, BLCAP, BLOC1S5, BNIP3L, BNIPL, BRD8, BTG1, CALM3, CAMK2B, CAMKV, CAP1, CC2D1B, CCDC117, CCDC97, CDC14B, CDK6, CHIC1, CLEC16A, CNIH2, CNOT6, CNTNAP2, COL13A1, CRACR2B, CREB5, CRY2, CS, CSRNP3, CYP1B1, DDRGK1, DIABLO, DNAJA2, DND1, DNM1L, DPYSL2, DPYSL3, DRC2, DYRK1A, ECE1, ELFN2, EMC2, EPHA4, ESYT2, FAM167A, FAM76B, FAM8A1, FEM1C, FTO, FZD1, G6PC2, GABPA, GIGYF1, GNAO1, GNAZ, GRB10, GRB2, GRIA4, GRSF1, GSK3A, GXYLT1, HEG1, HERC1, HUNK, HYOU1, IER5L, IRF8, KANSL1, KDM7A, KIAA0513, KLHL42, KPNA3, KRAS, LAD1, LRCH2, LUC7L3, M6PR, MAP3K12, MAPK7, MBD6, MDGA1, MEAF6, MEX3A, MIDEAS, MLLT6, MON1B, MYCBP, NAPRT, NAV2, NDRG2, NEMP1, NEO1, NFASC, NMT1, NOB1, NOTCH1, NPAS3, ONECUT2, OPA1, ORMDL3, PANX1, PAPOLA, PAQR9, PCDH19, PCSK2, PDE5A, PEX5, PGM2L1, PIP4K2B, PLEKHA1, POM121C, PPP1R16B, PPP1R3B, PPP1R9A, PPP6R3, PRKCE, PRMT2, PURA, RAB24, RAB3IP, RAD51, RAN, RANBP10, RAP2B, RGL1, RHOBTB1, RIC3, RILPL1, RNF41, RTL10, RUNX1T1, SATB2, SBF2, SCAMP1, SCN1A, SDHC, SEC22A, SELENOI, SEMA4F, SERF2, SERP1, SGCD, SH3RF3, SIRAL2, SLC25A1, SLC5A3, SLC8A2, SMCR8, SNN, SNTA1, SNX22, SORCS1, SP6, SPATA19, SPN, SRGAP2, SRGAP3, SSR3, STX5, SYN1, SYNGR1, SYP, TAOK1, TBR1, TEAD1, TGFA, THNSL2, TMEM86A, TMOD2, TP53INP2, TRDMT1, TRHDE, TRIM71, TRPS1, TTBK1, TTLL3, TXNIP, UBE2K, UGT2B17, ULK2, USP11, USP36, USP6, WDR82, WIPI2, YEATS2, YIPF2, ZBTB44, ZNF329, ZSWIM8

Column: 12864_2014_6165_MOESM5_ESM.xlsx-Sheet1-Unnamed_2
Genes (10): ANKRD52, CC2D1B, ECE1, KPNA3, NFASC, PIP4K2B, POM121C, SEMA4F, SRGAP3, TTBK1

Column: 12864_2014_6165_MOESM3_ESM.xls-Sheet1-Table_S3_Genes_associated_with_impaired_hearing_and_deafness_impairment_in_MGI
Caption: In order to identify inner ear miRNAs, the genes associated with “impaired hearing” (MP:0006**3**)  Additional file 3: Table S3: Genes associated with “impaired hearing” and “deafness” impairment in MGI. (XLS 33 KB)
Genes (153): ABHD12, ACAN, ACTG1, ADGRV1, APOE, AQP4, ARSA, ATF2, ATP2B2, ATP6V0A4, AXIN1, BARHL1, BDNF, BMP4, BSN, CACNA1D, CASP3, CDH23, CDKN1B, CDKN2D, CEACAM16, CHD7, CLDN11, CLDN14, CLDN9, CLEC16A, CLIC5, CLRN1, COL11A2, COL1A1, COL2A1, COL4A3, COL4A4, COL9A1, CS, CSF1R, CTNNB1, DLX1, DNAJC5, EDNRB, ELMOD1, EMX2, ENPP1, EPS8L2, ESPN, EYA1, FAM107B, FAM20C, FBXO11, FBXO2, FGF20, FGFR3, FIGN, FOS, FOXI1, FZD4, GABRA5, GABRB2, GABRB3, GATA3, GFI1, GJB2, GJB6, GRID1, GRXCR1, GUSB, HPN, IDUA, IGF1, ISL1, KCNE1, KCNJ10, KCNMA1, KCNQ1, KCNQ4, KIT, LARGE1, LHFPL5, LMX1A, LRP2, MCOLN3, MECOM, MPV17, MYC, MYH9, MYO15A, MYO3A, MYO6, MYO7A, NAGLU, NDP, NGFR, NOG, NOTCH3, OCM, OTOA, OTOF, OTOG, OTOS, PAX8, PCDH15, PHEX, PMP22, POU3F4, POU4F3, PSAP, PTPRQ, RB1, RDX, RERE, RPL38, S1PR2, SALL1, SALL4, SCARB2, SCN8A, SIX1, SLC12A2, SLC12A6, SLC12A7, SLC17A5, SLC17A8, SLC19A2, SLC26A4, SLC26A5, SLC4A11, SLC4A2, SNAP25, SOD1, SOX2, SPTBN4, SRRM4, STRC, SYNJ2, TBX1, TECTA, TECTB, TFAP2A, TGIF1, THRB, TMC1, TMIE, TMPRSS3, TNFRSF11B, TOMT, TRIOBP, TRPV4, TSHR, TUB, UBE3B, USH1C, USH1G, WHRN
